Paper: PMC6985673
Gene lists read by software from the paper's tables and supplementary files (Rummagene). Names were converted to human gene symbols, whatever the organism studied; row order is not kept.

Column: CPR-53-e12709-s001.docx-0-Gene_Symbol
Caption: The gene expression levels were normalized to β‐actin. Primer sequences are listed in Table **S1**  Click here for additional data file
Genes (44): ABI3BP ACTC1 ADARB1 ADIPOQ ANGPT1 APOD AXIN2 BGLAP CEBPA CIDEC CLEC3B COL1A1 COMP CPA4 CRYAB CTNNB1 CXCL8 DUSP5 EFHD1 FBLN1 FBLN2 FKBP5 FMO3 FOXQ1 FZD4 JAM2 LEF1 LMOD1 MAOA NRG1 OMD PPARG RGS4 RUNX2 SAA1 SERPINE1 SORT1 SP7 SPP1 SUSD2 SVEP1 TIMP4 WASF3 ZBTB16
